Gene lists read by software from the paper's tables and supplementary files (Rummagene). Names were converted to human gene symbols, whatever the organism studied; row order is not kept.

Genes (7): BDNF BRD2 EDN1 LEP LEPR NOS3 SOAT1
Column: v1.xml-Table_1-Protein_visceral_fat

Paper: PMC4465214
